Gene lists read by software from the paper's tables and supplementary files (Rummagene). Names were converted to human gene symbols, whatever the organism studied; row order is not kept.

Genes (611): RPL13, MCM3, TMEM174, DNAJC8, POLD1, XPO5, WDR1, NFE2L1, GET1, ATP6V1F, SRP68, MBTPS1, SLC7A6OS, RAG2, RPS8, MYSM1, DDX21, UBL5, POLR2G, ACTB, CNOT3, IRF2, RTF2, NWD2, RFC4, MYBL1, SMARCB1, FTSJ3, CCND1, GLCE, VMA12, EIF1AX, GNL3, SMARCA4, WDR24, PAFAH1B1, ADAM17, NUP98, RIC1, XRCC3, NAA50, PRELID1, UNC50, BRD7, PPP4R2, RBM4B, RPL13A, IPO13, NKAP, CNOT2, ENPEP, FNTA, PFDN2, NUFIP2, ATP6V1C1, TNPO3, CSNK2A1, RARS2, NPM1, CYTH4, TIPRL, DPH2, DLGAP1, USP7, PLK1, ALG5, PAF1, UBE3D, PFDN6, NOP9, ALG10, RPAP2, IVL, DCAF7, GINS3, DNAAF10, GTF2H4, COPS6, NONO, FABP2, LAS1L, UBE2L3, BLOC1S1, LEO1, GPHRA, FAABTP, TRMT5, VPS41, TUBGCP5, VPS13D, CDK9, CDC7, TFDP1, RPS5, TRAPPC2, DENND5A, NIP7, CENPC, MED25, THBS2, INTS11, TSG101, PRPF19, WDR75, USO1, STX16, SSX2IP, CCT4, RPL23A, DNA2, TRIM38, VPS51, VPS52, OR11L1, FOXRED1, SUDS3, HAUS6, B3GALT6, NELFB, DIS3, RPL4, VPS18, TRNT1, MRPL28, OR51T1, MED24, AP2S1, DTYMK, RBL1, FBXW11, VPS16, ERH, KLF16, EBP, GTF2A2, TXNRD1, POLR3K, FZR1, STT3A, PISD, RBM33, SMC4, PMM2, PSMB5, PHF13, SYS1, NUDC, DHX15, B3GAT3, EXOSC3, NDST2, HNRNPA1, PCNA, SKP1, PRPS1, EEF2, BIRC5, HS2ST1, TOMM40, EXOSC1, PSMB1, INTS14, SMPDL3A, WNK1, RIF1, RPL15, RICTOR, DNM1L, SUCO, NPPB, CCDC18, POP5, MRPL33, CNOT7, USP37, CEP350, DNAJC9, ARFRP1, ZBTB1, ALG6, RPL38, SEH1L, GRIK5, NUP35, GTF2F2, DRAP1, GTF2H2, ACTG1, ATXN7L3, GALNT3, PRPF38B, APOO, CDC123, PPM1H, UTP25, YJU2, TYMS, ST7, CDC45, HSD11B2, UBA5, POLE3, SAP30BP, PSMC3, WDR36, ORC3, RPS20, GINS2, CCT3, BAP1, DIDO1, ODF1, BUB3, MED12, TIPIN, SGMS1, RSPH4A, RACK1, PWP1, COG6, RPTOR, DDX3X, G3BP2, UBALD1, FAM20B, U2SURP, TCERG1, PREB, TELO2, DDX24, ACO2, POLR2H, HSPA9, SDAD1, DHX29, VPS25, TTC4, CIAO1, EIF5A, GTF2E1, MTOR, SUPT6H, RPS13, RPL27, TAF13, WDR7, UBE2I, SF1, RPL36, GRAMD1A, GTF2E2, SORCS1, CAPZB, TRMT6, CFL1, IWS1, RPS23, CFAP20, HNRNPL, CLP1, NDST1, RPLP0, PWP2, KLHDC2, YEATS2, INTS6, TM9SF2, UFSP2, SIX1, ZNF48, ELP3, MED16, RPS4X, TMED2, NSMCE3, SOD1, FUBP1, UBE2M, ARF4, COG8, FNTB, TMED10, GALE, ILK, MAD2L1, CHORDC1, TRAPPC3, RABGGTB, RPS26, WDR3, PNKP, PTAR1, ZNF697, NRDE2, COX8A, ERBIN, TSLIG3A, STX5, PGM3, CENPI, VCP, XAB2, RPL36AL, SF3B3, MRPS5, MRPL44, SRP9, TAF1A, UBE2N, FNDC3B, H3C3, PPP1R11, ISCA2, PPP4C, MBTPS2, NAPG, MCM6, LETM1, COX7A1, MED23, GAK, EIF2S1, TIMM17A, DTL, DHPS, ADAMTS2, TEX10, TAF11, SAR1A, LRR1, DDX49, ETF1, EXT1, BARD1, UROD, TCEA1, CHAF1B, EIF4G2, PKMYT1, RAMAC, SLITRK2, FCHSD1, CDK2, TARDBP, SLC47A2, RAD51D, POLD2, WBP11, TUBD1, WDR5, ANAPC2, PPAN, NCSTN, HYOU1, CDC42, UGDH, PGS1, ELOA, OR5T1, PDCD2L, PUF60, HDAC3, GRPEL1, URB2, MCM3AP, USP36, RCL1, UBE2D3, MYBBP1A, UTP18, PPP2R2A, RBX1, OXNAD1, PFN1, RPS9, TMEM115, ZNHIT2, METTL14, NHP2, ATP2C1, NDUFA3, SUPV3L1, ATP6V1D, RPL9, ATP6V1A, YTHDC1, TSEN54, RBM5, NPC1, MAU2, PPP1CB, PCBP1, SNAPC5, RBBP5, HSPA8, RNGTT, ELOF1, CSE1L, RPL37A, TSEN15, CALR, ERCC3, PDRG1, RBBP6, SRP54, TSC2, TERF1, NOL11, KAT7, EXT2, BPNT2, ENY2, COG2, FURIN, NECTIN2, NEK7, MON2, TUFM, EIF3M, TPR, COG3, PRRC2A, PIAS1, NFS1, DGCR8, SMC1A, EXTL3, PPP2CA, MAPK14, TP53, SFPQ, UXT, PSMA4, ATP5PF, PBRM1, TTC33, CFAP36, COG1, VPS39, XPO1, NOB1, UGP2, UXS1, ARMC7, CDH2, ENO1, CENPO, RSL1D1, TAPT1, MED30, NDC80, OSTC, SDHA, AQR, MIS12, COG5, GINS1, HUWE1, CCDC172, SEC16A, LONP1, BCL3, MCM2, SPTSSA, TSFM, PLK4, GTF3C5, NXT2, LHCGR, UBE2E3, RGS5, SNAP23, CALML4, RPL37, NRDC, RPS11, GOSR1, OSBP, KPNA2, HAUS4, CYB5R4, CFDP1, HSP90B1, GTF2H3, MPI, TOMM20, RPL7, ANKS4B, THBD, HOXC9, TUT1, MNAT1, EIF3G, HSD17B7, POLE, CARM1, GPN2, PSMB6, ILF2, COG7, DBR1, DMAP1, ELL, HNRNPH1, TBCD, SLC10A7, TMEM165, PRIM1, RAD51, DPH5, POLR1A, RPL32, TRAPPC4, TONSL, OR4C3, NDC1, CDC37, LSM14B, UHRF1, MTREX, SLC33A1, SF3B6, TADA2A, CHMP5, SS18L2, RPS7, TRAPPC1, SLC35B2, VIPAS39, B4GALT7, E2F3, CHD4, NUP50, CHMP2A, SCAP, GSX2, INTS7, GET3, SACM1L, COG4, TINF2, PRC1, RHBDF1, NUDT16L1, ALG8, ACTR6, GAR1, GLCCI1, GTF2B, TRAPPC13, APELA, NOP16, PIN4, SUPT4H1, UBN1, UBA52, RBMX2, ELOVL3, SDE2, RITA1, TSC1, SLC39A9, RNMT, EIF3CL, LAGE3, CSNK1A1, RPS28, CTDP1, OGA, CARS1, ZNF367, EIF5, SUPT5H, SEC61B, TTC27, VPS54, POLA2, TTC1, ORC6, YAP1, GET4, OR2T12, DTHD1, GML, RPL6, ELK4, TM9SF3, VPS53, LSM11, XRCC2, RBM28, TERF2, RPL21, HNRNPA2B1, GJA9, RRP12, RRP9, DOHH, WDR81, CDK4, WASF2, UTP20, EMSY, PSMD4, NCOR2, HACE1, GCDH, TMEM223, XRN2, PSMC4, UBE4B
Column: ppat.1011822.s006.xlsx-candidates_tested-gene
Caption: range of (-0.06,0.06), with eight guides per gene, as well as 326 non-targeting controls (**S6 Data**)  focused_screen_related_info.(XLSX)  Click here for additional data file

Genes (77): DKKL1, CAMSAP3, SLURP1, FAM204A, LZTS3, MTG1, PAX1, NUCKS1, KIAA1958, DAZAP2, MTMR7, SDS, IKZF4, KRT84, ZHX3, GDF11, NDUFC1, HPCAL4, KLHDC7B, MRPL46, NPPC, ISM2, FAM43A, RRAGB, HSD17B8, NECAB3, FRMPD4, LIN37, NCR1, ATOX1, JUN, KIAA0408, CD300LG, EIF1, TREX2, NENF, ZFR2, HAMP, TAS2R42, CHST1, IL17RE, RSAD2, SLC6A7, METTL8, TMT1B, STAC, PPP1R3D, ETAA1, BTBD3, ZSCAN10, CD7, MRPL13, PTPRZ1, NOL8, RGMB, NIBAN3, PRSS57, ZNF135, TMEM51, PTPRC, SH3BP5, GJD4, ZDHHC19, ARFIP2, RP1, YOD1, PES1, CD3E, MLH3, PDXP, ZNF404, COPS8, FEZF2, PRPF18, MICAL3, ANAPC4, CPSF4
Column: ppat.1011822.s006.xlsx-neutral_genes-ADAMTS13
Caption: range of (-0.06,0.06), with eight guides per gene, as well as 326 non-targeting controls (**S6 Data**)  focused_screen_related_info.(XLSX)  Click here for additional data file

Genes (685): TRAPPC2, TM9SF2, CCT4, SLURP1, RPLP0, PWP2, RBMX2, UXT, CENPO, GINS2, TADA2A, YEATS2, MON2, PPP2CA, METTL14, MAPK14, TUT1, ACO2, NDST1, RBL1, ETF1, RPL27, OR11L1, NWD2, PTPRZ1, NECTIN2, SF3B6, RBM4B, NHP2, UBE4B, TSFM, RPS11, TTC33, TONSL, RFC4, CAPZB, UTP20, RAMAC, BAP1, ANAPC2, PRELID1, HS2ST1, NPM1, SUPT6H, WDR1, RIF1, NDUFC1, SS18L2, PSMB1, OR5T1, NPPC, MPI, RPL37, ARFRP1, ALG5, DNM1L, ALG6, BTBD3, RNGTT, LSM11, CLP1, ZSCAN10, COG8, TSLIG3A, COPS6, KLF16, HSD17B7, LETM1, USO1, FOXRED1, NDC1, NAA50, TBCD, RPL7, ENY2, CCND1, POLR3K, USP37, UROD, MED30, RPL23A, PTPRC, B3GAT3, MRPL44, DTL, GALE, RACK1, RSAD2, JUN, DAZAP2, SAR1A, TAF11, EIF4G2, CD7, NUP98, VPS13D, RBM5, MCM3, NOB1, FAM43A, LAGE3, ISM2, EXT2, CENPI, DGCR8, SYS1, EIF1, DCAF7, ZNF48, UFSP2, YJU2, DPH2, ADAM17, GTF2H2, ST7, NELFB, RP1, TMED10, TSEN54, DHX15, PRPF38B, XRN2, SCAP, ILF2, CARS1, TSC1, GALNT3, PISD, ZDHHC19, ELOVL3, CCDC172, ZNF135, CARM1, GAK, RPS26, FABP2, POLA2, FNDC3B, RNMT, SLC33A1, TUFM, COG2, RPS8, DENND5A, CFAP20, KIAA1958, COG1, FEZF2, HNRNPA2B1, BCL3, EEF2, DPH5, POLR2H, STX5, PFDN6, TTC4, MED24, HACE1, UBE2M, TRMT6, KAT7, SEC61B, SSX2IP, CTDP1, ELL, NAPG, OR51T1, RPS4X, MBTPS2, GTF2E2, RPS20, PAF1, MBTPS1, RPL36AL, TUBGCP5, PSMC3, UBE2I, CDK9, ZNF697, SFPQ, PRC1, FBXW11, MED16, RPL15, TAPT1, HUWE1, USP7, RRP12, TSEN15, PFDN2, CFDP1, RICTOR, TFDP1, VIPAS39, CHST1, PRSS57, DHX29, VPS16, RSL1D1, DRAP1, HAUS6, KRT84, YAP1, LZTS3, MTG1, NCSTN, SPTSSA, DDX3X, KPNA2, MED23, CSNK2A1, AQR, DMAP1, GOSR1, NFE2L1, UBN1, CYTH4, NIBAN3, UBE2D3, APOO, NPC1, XRCC2, ELP3, NUDC, RBM28, MCM2, MYBBP1A, RPS13, TMEM165, CHMP2A, SLC39A9, XPO1, ANKS4B, DBR1, WDR81, TP53, WDR24, SMC1A, ERBIN, TMEM115, PGS1, HPCAL4, COG4, SDAD1, RPL4, GTF2F2, UBA5, TNPO3, NDUFA3, PDCD2L, OR2T12, KLHDC2, ERCC3, TUBD1, NENF, B3GALT6, SLC35B2, PIAS1, GTF2B, RPS9, TMT1B, UGP2, COG3, AP2S1, CEP350, GDF11, PBRM1, SKP1, SH3BP5, NRDC, CDK2, OR4C3, SIX1, GPHRA, NUDT16L1, TELO2, THBD, HNRNPA1, ZHX3, FCHSD1, THBS2, TRMT5, NCOR2, PRPS1, VPS25, LAS1L, ORC3, GTF2A2, ILK, PHF13, PRPF19, DTHD1, EXOSC3, ACTG1, RAG2, HSD17B8, UHRF1, TERF1, LIN37, RPL36, TINF2, NPPB, KLHDC7B, NOP16, SEC16A, HYOU1, CCDC18, TYMS, CHAF1B, VPS41, CDC42, RPS23, RPL38, SMARCA4, WDR7, XRCC3, PPM1H, SGMS1, TPR, MYSM1, HOXC9, RABGGTB, FURIN, COX8A, FRMPD4, RPAP2, PCBP1, ENPEP, POLR2G, H3C3, MAU2, GCDH, ZNHIT2, ADAMTS2, NRDE2, LHCGR, PAFAH1B1, CAMSAP3, POLD1, USP36, TCERG1, IVL, WDR5, TOMM40, GPN2, SLC10A7, METTL8, ISCA2, PWP1, POLE3, TTC1, KIAA0408, ALG8, CIAO1, TRAPPC4, IPO13, MICAL3, RCL1, ODF1, ALG10, NEK7, PUF60, HNRNPH1, ADAMTS13, NFS1, PSMD4, BRD7, DIDO1, ATP6V1A, MAD2L1, LEO1, URB2, STT3A, TRAPPC13, SMPDL3A, APELA, CDC37, GTF2H3, NDST2, GLCE, BARD1, RITA1, STAC, VPS52, ELK4, SORCS1, XPO5, PMM2, YOD1, CFL1, UBALD1, SMC4, G3BP2, COG7, CNOT2, MRPS5, ELOA, MCM3AP, UBL5, PREB, ARF4, UTP18, RHBDF1, RTF2, CNOT3, RGS5, CDH2, WNK1, SLITRK2, NCR1, SF1, FUBP1, PDXP, XAB2, RPL37A, SUPT4H1, ZNF367, NOL11, SUPT5H, INTS14, ENO1, SDHA, INTS7, DTYMK, CFAP36, YTHDC1, UBE2E3, CDC7, RPL6, DDX49, RIC1, BLOC1S1, PDRG1, INTS11, HSPA9, RPS5, TCEA1, PPP1R11, CNOT7, IRF2, ORC6, PLK1, SEH1L, TAS2R42, DNAJC8, VPS53, DNA2, DIS3, ETAA1, PPP4C, PTAR1, TTC27, IL17RE, PSMC4, EIF3CL, CCT3, TXNRD1, FTSJ3, FNTA, GJA9, B4GALT7, ATP6V1C1, HAMP, OSTC, SDE2, MNAT1, PSMB6, PCNA, COPS8, TARDBP, PPAN, TSC2, FNTB, TIPRL, EXT1, ACTB, LSM14B, RAD51, NUFIP2, SLC7A6OS, CDC123, GINS3, POLD2, SLC6A7, GET3, ATP2C1, RSPH4A, WASF2, TREX2, UGDH, OSBP, HAUS4, UBE2L3, EXTL3, PPP1CB, WBP11, ZNF404, RPL13, VCP, ATP6V1D, PKMYT1, CD3E, SNAP23, TERF2, MYBL1, INTS6, UBE3D, RBX1, DDX24, MED25, PLK4, SDS, PNKP, RGMB, PRIM1, ZBTB1, GINS1, EIF3M, ATXN7L3, DKKL1, VPS18, PPP1R3D, SUPV3L1, CALR, NOL8, FAABTP, U2SURP, MLH3, GRPEL1, MIS12, STX16, DNAJC9, ATP6V1F, SF3B3, POP5, EIF1AX, GTF2H4, LONP1, POLR1A, EXOSC1, WDR3, CDC45, ERH, ATP5PF, GLCCI1, COG5, CYB5R4, GTF2E1, MRPL46, SRP68, GSX2, ELOF1, NUP50, EIF5, UXS1, RPL21, GET1, DOHH, CPSF4, COX7A1, GML, TSG101, HSPA8, NDC80, NUCKS1, CALML4, EIF2S1, PSMB5, UNC50, VPS39, BUB3, MCM6, PAX1, GRIK5, PES1, UTP25, DDX21, PFN1, CSNK1A1, GRAMD1A, CHORDC1, UBE2N, TRAPPC3, CDK4, RBBP6, MTREX, PPP4R2, SUCO, RPS7, HSP90B1, TOMM20, DNAAF10, TRNT1, OGA, SRP9, VMA12, MED12, IKZF4, E2F3, ATOX1, TMEM174, PRPF18, NONO, RPL32, RRAGB, PRRC2A, NSMCE3, NUP35, RPS28, RARS2, SNAPC5, COG6, GET4, DLGAP1, CHMP5, RPL9, ACTR6, POLE, GTF3C5, SOD1, NIP7, FAM20B, NOP9, MRPL28, TMEM223, ARMC7, TMEM51, PGM3, FZR1, PSMA4, TRAPPC1, GJD4, BIRC5, TAF1A, DHPS, EIF3G, RPTOR, RBM33, RRP9, TRIM38, ANAPC4, SACM1L, TIPIN, TIMM17A, NKAP, PPP2R2A, SMARCB1, VPS54, SRP54, TMED2, HNRNPL, CSE1L, MTMR7, OXNAD1, HSD11B2, FAM204A, IWS1, VPS51, BPNT2, MRPL33, RAD51D, TEX10, NECAB3, EBP, GNL3, ZFR2, EMSY, CD300LG, TAF13, RBBP5, TM9SF3, HDAC3, MRPL13, ARFIP2, NXT2, MTOR, CENPC, CHD4, GAR1, SUDS3, SLC47A2, SAP30BP, EIF5A, PIN4, LRR1
Column: ppat.1011822.s006.xlsx-miniBHV1_GFPneg_vs_GFPhigh-id
Caption: range of (-0.06,0.06), with eight guides per gene, as well as 326 non-targeting controls (**S6 Data**)  focused_screen_related_info.(XLSX)  Click here for additional data file

Genes (229): TM9SF2, NRDC, SEC16A, RBM33, FZR1, DDX3X, ACTR6, SPTSSA, NF2, SUCO, CSNK2A1, SYS1, SUDS3, ZNF367, STX5, UGP2, COG2, HNRNPA2B1, UXT, UBE2E3, MEN1, ALG5, BCO2, MED25, DHPS, ACO2, ERCC2, PTEN, EIF5, COG7, RPL32, CALR, NOL11, TCERG1, SMARCA4, RGS5, SCAP, LHCGR, RPL13, IWS1, NAPG, UNC50, GET3, INTS7, RAMAC, CARM1, RPAP2, NCSTN, RBBP6, ATP2C1, HSP90B1, ELOF1, EIF5A, BRD7, ATXN7L3, ARFRP1, SLC39A9, BLTP1, GTF2H2, VMA12, ILK, TOMM20, MED16, MAPK14, ARMC7, PTAR1, GTF2E2, TMED2, MPI, XPO6, TCEA1, MBTPS1, DYRK1A, ZBTB1, VPS54, CCT8L2, OR2T12, ATP6V1C1, SRF, ENY2, DTHD1, ARF4, NUP50, TAPT1, SEC61B, EIF1AX, CCT4, NDST1, SUPT5H, SAP30BP, MED24, RAG2, VPS13D, VPS53, ERCC3, HSPA9, VPS52, UGDH, CCDC141, SUPT4H1, PLK1, ST7, EXTL3, TTC27, OR2C3, SLC35B2, TMED10, B4GALT7, GLCE, CTDP1, RACK1, RIC1, CENPI, SACM1L, PMM2, TPR, FAM20B, UFSP2, TAF13, DHX29, PPP1R11, STT3A, RNMT, GTF2B, UBN1, HYOU1, ALG10, MBTPS2, CDH2, RABGGTB, RNGTT, RABIF, FBXW7, GTF2E1, NFS1, MED23, PSMB5, NDST2, GET4, COG5, MCM3AP, VPS51, RGP1, CSNK2B, BPNT2, TRAPPC2, TP53, RNF150, B3GAT3, TMEM165, GPHRA, GALE, DNM1L, HS2ST1, TTC4, TAF11, TRAPPC13, GALNT3, APOO, SUPT6H, PCF11, SEH1L, POLR2H, TM9SF3, SAR1A, KPNA2, TRAPPC3, ERRFI1, SGMS1, COG1, TRAPPC1, MNAT1, B3GALT6, ZEB1, USF2, MON2, PIAS1, GET1, COX7A1, GTF2H3, TUT1, USO1, PFDN2, ARL1, ZNF326, CSE1L, OSTC, DRAP1, GTF2F2, COG8, EIF2S1, COG3, FUBP1, TMEM115, MTOR, EXT2, MAD2L1, CLP1, GOSR1, UBE4B, UROD, DOHH, DOT1L, CCDC18, ALG6, MECP2, FNDC3B, PDRG1, PSMC3, NECTIN2, PRRC2A, COG6, EXT1, ELOA, GPN2, SUMO2, TRNT1, SRP9, WASF2, NDC1, GTF2H4, GTF2A2, PGM3, UBE3D, PBRM1, RPTOR, COG4, NUP35, EEF2
Column: ppat.1011822.s005.xlsx-Pro_viral_candidates-Unnamed_2; ppat.1011822.s005.xlsx-Pro_viral_sorted_alphabetically-Unnamed_2
Caption: with well-established roles in BoHV-1 replication as well as many undocumented candidates (S3 and **S5**)  All_candidates.(XLSX)  Click here for additional data file

Genes (145): SLC35B2, HS2ST1, GET3, ERCC3, PBRM1, B3GAT3, RPL13, SRF, COG6, NOL11, GTF2A2, RAMAC, CCDC18, MED24, TM9SF2, GTF2E2, DOHH, TRNT1, RBM33, DYRK1A, ARFRP1, CSNK2A1, GET1, PDRG1, ENY2, GTF2E1, VPS53, GTF2H3, GPHRA, VPS51, STX5, LHCGR, ZNF326, ERCC2, SEC61B, RNGTT, GPN2, TTC27, ALG5, TP53, COG4, SLC39A9, TRAPPC1, CTDP1, COG5, RPAP2, INTS7, MNAT1, GET4, ELOA, HSP90B1, DDX3X, USO1, PTAR1, SUPT4H1, B3GALT6, SRP9, EXT1, NFS1, TAF13, BPNT2, RACK1, UGP2, SUPT6H, DHX29, PIAS1, VPS13D, MBTPS1, COG1, TM9SF3, BRD7, EIF1AX, PPP1R11, HNRNPA2B1, FUBP1, MAPK14, FZR1, TAF11, UNC50, MED25, ZEB1, MON2, SACM1L, TRAPPC3, TAPT1, CSNK2B, GLCE, SGMS1, NDST1, NCSTN, XPO6, ARF4, FNDC3B, CCT8L2, NDST2, EEF2, PTEN, TMEM165, NAPG, SEH1L, UXT, NUP35, SYS1, VPS52, TCEA1, COG7, MED23, COG2, STT3A, EIF5, TMED2, UGDH, MED16, EXT2, FAM20B, DRAP1, ZBTB1, RABGGTB, FBXW7, NF2, ALG10, GTF2B, B4GALT7, NUP50, TTC4, NECTIN2, ELOF1, SUPT5H, TUT1, ARMC7, OR2C3, RGP1, MBTPS2, EIF5A, DHPS, GTF2H2, PFDN2, KPNA2, MTOR, EXTL3, GOSR1, PRRC2A, OSTC, RBBP6, GALE
Column: ppat.1011822.s005.xlsx-Pro_viral_candates_unique-Unnamed_1
Caption: with well-established roles in BoHV-1 replication as well as many undocumented candidates (S3 and **S5**)  All_candidates.(XLSX)  Click here for additional data file

Genes (129): RPS13, UTP18, TSC1, XAB2, SLC25A26, TERF2, ELL, NOB1, ADAM17, FAABTP, POLD2, UBA52, NOP16, PPAN, POLD1, YEATS2, NEK7, HSPA8, SOD1, EBP, GINS3, NIP7, MYBBP1A, VPS41, CAPZB, TYMS, RARS2, UBE2M, MAU2, LSM11, RPS20, TFDP1, SUPV3L1, RPL4, VPS35, RCL1, TONSL, AP2S1, CCND1, LAS1L, VPS18, RRP9, PPP4C, ZNHIT2, GINS1, UBL5, CNOT7, SIX1, PFN1, BLOC1S1, CYB5R4, GAK, INTS6, PKMYT1, ODF1, USP37, XRCC3, TXNRD1, RPL9, POLE, PLK4, NPM1, HUS1, BIRC5, MED12, CDC45, MCM3, USP7, TADA2A, CHAF1B, POLR1A, ZNHIT1, NAA50, VIPAS39, HSD17B7, SF1, HNRNPH1, HAUS6, RAD51, ACTB, RPLP0, RPS7, URB2, RPL7, ZWILCH, TSC2, PPP2R2A, UBE2D3, PDCD2L, CDC37, WNK1, DDX24, GLCCI1, RPL6, TNPO3, PPP2R1A, CHD4, E2F3, TRIM38, FBXW11, RPL36, LRR1, GINS2, NCOR2, ORC6, GSX2, MCM2, PRIM1, CDK4, MYSM1, KLF16, RFC4, TIPRL, PELO, CHORDC1, BARD1, FURIN, PDAP1, PRC1, UHRF1, INTS14, PPP4R2, RRP12, TERF1, PNKP, DNA2, LETM1, SF3B6, VPS16
Column: ppat.1011822.s005.xlsx-Anti_viral_candidates-Unnamed_2; ppat.1011822.s005.xlsx-Antiviral_sorted_alphabetically-Unnamed_2; ppat.1011822.s005.xlsx-Anti_viral_unique-Unnamed_1
Caption: with well-established roles in BoHV-1 replication as well as many undocumented candidates (S3 and **S5**)  All_candidates.(XLSX)  Click here for additional data file

Paper: PMC10727446
